Paper: PMC12016303 (part 2 of 2)
Source: Rummagene, which extracts columns of genes from supplementary tables. Genes are given as human symbols even where the study used another organism, and not in the table's order.

Column: 13100_2025_357_MOESM4_ESM.xlsx-S14-Unnamed_8
Genes (2007): A4GNT, AAK1, AARS1, AASS, ABCA8, ABCC2, ABCC4, ABCC9, ABCG2, ABCG8, ABI1, ABR, ACAP2, ACBD6, ACOX1, ACOXL, ACSS3, ACTG2, ACTR3, ACVR1C, ACVR2A, ADA2, ADAM12, ADAM2, ADAM22, ADAM9, ADAMTS12, ADAMTS16, ADAMTS17, ADAMTSL3, ADARB2, ADAT1, ADCY10, ADCY2, ADCY4, ADCY5, ADCY8, ADCY9, ADCYAP1R1, ADGRA3, ADGRB3, ADGRE1, ADGRG7, ADGRL2, ADGRL3, ADGRL4, ADGRV1, ADK, ADRA1A, AEBP2, AFF2, AFF3, AFG2A, AFTPH, AGBL1, AGBL4, AGFG1, AGK, AGO3, AGPS, AHCYL1, AHCYL2, AHNAK, AHSA1, AIDA, AK5, AKAP12, AKAP13, AKAP6, AKR1C2, AKR1D1, AKR1E2, AKT3, ALCAM, ALDH18A1, ALDH1A1, ALDH7A1, ALDH9A1, ALDOB, ALK, ALLC, ALMS1, ALPK3, ALS2, AMMECR1L, AMPD3, AMPH, ANGPT1, ANK2, ANK3, ANKDD1B, ANKFN1, ANKRD30B, ANKRD31, ANKRD33B, ANKRD36, ANKRD44, ANKRD55, ANKRD7, ANKS1B, ANLN, ANO1, ANO10, ANO2, ANO3, ANO4, ANO9, ANP32E, ANTXR2, ANXA2, ANXA3, ANXA4, ANXA9, AOPEP, AP5M1, APBB1IP, APBB2, APCDD1, APLF, APOLD1, APPBP2, ARF4, ARFGEF2, ARHGAP15, ARHGAP24, ARHGAP26, ARHGAP32, ARHGAP35, ARHGAP39, ARHGAP42, ARHGAP6, ARHGDIB, ARHGEF2, ARHGEF28, ARHGEF38, ARHGEF4, ARHGEF6, ARID1B, ARID2, ARL15, ARMH3, ARMH4, ARPP19, ARSB, ARSF, ARSJ, ART3, ASAH2, ASAH2B, ASAP2, ASCC3, ASIC2, ASIP, ASRGL1, ASTN1, ASTN2, ATAD2, ATF3, ATF6, ATF7IP, ATG10, ATOSA, ATP10D, ATP11A, ATP11C, ATP13A5, ATP2B2, ATP2C2, ATP5MJ, ATP9A, ATP9B, ATRN, ATRNL1, ATXN1, ATXN2, ATXN7L1, AUH, AUTS2, AXDND1, B3GALT1, B3GALT5, B3GLCT, B4GALT1, BACE1, BACH1, BACH2, BAIAP2L2, BANK1, BAZ1A, BAZ1B, BBS2, BBS9, BCAS1, BCAS4, BCAT1, BCL2, BCL2L13, BCO1, BCOR, BICC1, BICD1, BLZF1, BMAL2, BMP6, BMPER, BNC2, BORCS5, BPIFC, BRAF, BRCA2, BRI3BP, BRINP3, BRWD3, BTBD2, BTBD8, BTBD9, BTD, BTNL8, BUD31, C12orf42, C12orf75, C13orf42, C13orf46, C16orf95, C1D, C1orf167, C1orf87, C1orf94, C2orf76, C2orf80, C5orf46, C6orf58, C8orf34, C9, C9orf85, CA10, CA3, CACHD1, CACNA1A, CACNA1D, CACNA1E, CACNA2D1, CACNA2D3, CACNG3, CADM1, CADM2, CADPS, CADPS2, CALCR, CALN1, CAMK1D, CAMK2D, CAMK4, CAMKMT, CAMTA1, CANX, CAP1, CAP2, CAPN12, CAPN2, CAPZA1, CARS2, CASP8AP2, CASR, CAST, CATSPERB, CBFA2T2, CBLB, CBX1, CCBE1, CCDC102B, CCDC110, CCDC126, CCDC148, CCDC170, CCDC171, CCDC172, CCDC28A, CCDC32, CCDC33, CCDC40, CCDC42, CCDC59, CCDC77, CCDC88A, CCDC91, CCKAR, CCNB1IP1, CCNG1, CCNG2, CCS, CCSER1, CCSER2, CCT6B, CD109, CD163L1, CD200R1L, CD226, CD276, CD2AP, CD36, CD58, CD96, CDA, CDC14A, CDC25C, CDC27, CDC42BPA, CDH11, CDH12, CDH13, CDH18, CDH20, CDH26, CDH3, CDH4, CDH7, CDK11B, CDK14, CDK17, CDK19, CDK6, CDKAL1, CDYL2, CELF2, CELSR1, CENATAC, CENPU, CEP152, CEP162, CEP164, CEP44, CEP57L1, CEP83, CEP89, CERT1, CETN3, CFAP161, CFAP20DC, CFAP210, CFAP299, CFAP44, CFAP47, CFAP54, CFAP61, CFAP90, CFAP95, CFAP96, CFAP97, CFHR3, CFHR4, CHD2, CHD6, CHD9, CHFR, CHLSN, CHMP6, CHN1, CHODL, CHRM3, CHRNB4, CHST12, CHST3, CIROZ, CIT, CKAP2, CKAP5, CLCN3, CLEC12A, CLEC16A, CLEC1A, CLEC1B, CLNS1A, CLOCK, CLSTN2, CLTCL1, CLVS1, CMAS, CMTM7, CMTR1, CNBD1, CNDP1, CNGB3, CNIH3, CNKSR2, CNNM2, CNOT2, CNOT7, CNTLN, CNTN4, CNTN5, CNTNAP2, CNTNAP3B, CNTNAP5, COBLL1, COG3, COL13A1, COL14A1, COL17A1, COL19A1, COL21A1, COL24A1, COL25A1, COL26A1, COL3A1, COL4A2, COL4A3, COL4A4, COL4A6, COL5A2, COL8A1, COL9A1, COLEC12, COMMD10, COPA, COPB1, COPB2, COX7B2, CP, CPA4, CPLX4, CPNE4, CPNE8, CPQ, CPSF2, CPSF6, CRACD, CRACR2A, CREG1, CRHBP, CROCC, CRPPA, CRTC1, CRYBG1, CRYZ, CSF2RA, CSGALNACT2, CSMD1, CSMD3, CSNK1A1, CSNK2A2IP, CSRNP3, CTIF, CTNNA2, CTNNA3, CTNNBL1, CTNND2, CTTNBP2, CTTNBP2NL, CUX2, CWC27, CXCL6, CYP27C1, CYSTM1, CYTIP, DAAM1, DAB1, DACH2, DAPK1, DAPP1, DBX2, DCAF12, DCAF5, DCAF8L2, DCC, DCDC1, DCDC2, DCLK1, DCP1B, DDR2, DDX10, DDX19B, DDX46, DDX50, DENND11, DENND2A, DENND2B, DENND2C, DGKB, DGKH, DGKI, DHRS7B, DHRSX, DHTKD1, DHX58, DIAPH3, DIP2B, DIP2C, DIPK1A, DIXDC1, DKK2, DLC1, DLG2, DLGAP1, DLGAP2, DMAC1, DMC1, DMD, DMGDH, DMRT1, DMXL2, DNAAF9, DNAH11, DNAH12, DNAH14, DNAH2, DNAH8, DNAH9, DNAJC24, DNER, DNMBP, DNTTIP2, DOCK1, DOCK2, DOCK3, DOCK4, DOCK5, DOCK8, DOK6, DPF3, DPH6, DPP10, DPP6, DPP8, DPY19L2, DPYD, DRAM2, DRC11, DRD3, DRGX, DSCAM, DST, DTNA, DTWD2, DYM, DYNC1I1, DYNC1I2, DYNC2H1, DYSF, DYTN, EAF2, EBF1, ECHDC2, EDARADD, EED, EEFSEC, EEIG2, EEPD1, EFCAB13, EFCAB3, EFCAB5, EFCAB6, EFEMP1, EFHC1, EFR3A, EFR3B, EGFR, EGLN3, EHBP1, EHMT1, EIF2AK4, EIF2S1, EIF3B, EIF3E, EIF4E, EIF4G3, ELAPOR2, ELMO1, ELOVL5, ELOVL7, ELP4, EMCN, EML5, EML6, ENAH, ENG, ENOX1, ENPP1, ENPP3, ENTHD1, ENTREP1, ENTREP2, ENY2, EPB41, EPB41L2, EPB41L3, EPB41L4A, EPB41L4B, EPC2, EPHA3, EPHA6, EPHB1, EPHX2, EPS15, EPS8, ERBB4, ERC1, ERC2, ERCC6L2, ERI1, ERI3, ERICH3, ERP44, ESF1, ESM1, ESPNL, ESRRB, ESRRG, ETFRF1, EVC2, EVI5, EXOC4, EXOC6, EXOC6B, EXT1, EXTL3, EYA1, EYA2, EYA4, EYS, EZR, F5, F8, FAF1, FAM114A1, FAM120A, FAM135B, FAM13A, FAM153A, FAM177A1, FAM178B, FAM227B, FAM240A, FAM241A, FAM3C, FAM81B, FAM9B, FANCC, FARP1, FARS2, FARSB, FASTKD1, FAT1, FAT3, FBN1, FBP1, FBRSL1, FBXO33, FBXO38, FBXO8, FCGBP, FCHO2, FCMR, FDCSP, FEZ1, FGF12, FGF13, FGF14, FGF2, FGGY, FHIT, FHL5, FIG4, FIGN, FKBP15, FKBP5, FLI1, FLT3, FLVCR1, FLVCR2, FMN1, FMN2, FMNL2, FMO1, FNDC3B, FOCAD, FOLH1, FOXP2, FRAS1, FREM1, FREM2, FRMD4A, FRMD4B, FRMD5, FRMD6, FRMPD3, FRMPD4, FRY, FSTL4, FSTL5, FTO, FUT9, FYN, GAA, GABBR2, GABRA2, GABRA4, GABRA6, GABRB1, GABRB3, GABRG3, GALC, GALK2, GALNT11, GALNT13, GALNT14, GALNT17, GALNT7, GALNTL6, GANC, GAP43, GAPVD1, GAREM1, GAS2, GAS7, GBA3, GCC2, GCNT1, GCNT2, GDAP1, GDE1, GDPD4, GFOD1, GHR, GIGYF2, GINS1, GIPR, GLB1, GLCCI1, GLCE, GLIS3, GLOD4, GLRA3, GLTP, GMDS, GNAI1, GNAQ, GNB1, GNGT1, GNPDA1, GNPTAB, GPATCH2, GPC3, GPC5, GPC6, GPHN, GPI, GPM6A, GPR107, GPR137C, GPR158, GPR160, GPR161, GPR174, GRAMD1B, GREB1, GRIA1, GRIA2, GRIA4, GRID1, GRID2, GRIK2, GRIN2D, GRIP1, GRM1, GRM3, GRM5, GRM7, GRM8, GSK3B, GSN, GSTO1, GTF2H1, GTF2IRD1, GTPBP6, GULP1, GXYLT2, HACD3, HACL1, HADHB, HAO1, HCN1, HCN4, HCRTR2, HDAC9, HECTD4, HELZ, HERC2, HFM1, HGF, HHAT, HIBCH, HIPK3, HIVEP1, HIVEP3, HLA-DQB1, HLA-DRB1, HLA-DRB5, HLCS, HMCN1, HMG20A, HMGB1, HNF1B, HOMER1, HOMEZ, HPF1, HPGDS, HPS5, HPSE2, HRH1, HS3ST2, HS3ST3A1, HS3ST4, HS6ST1, HSD17B11, HSD17B7, HSDL2, HTR1E, HTR2C, HTR3B, HTR4, HUNK, HYDIN, IFNAR1, IFT57, IFT81, IGSF11, IGSF21, IHO1, IKZF2, IL17RD, IL1RAPL1, IL1RAPL2, IL21R, IL31RA, IL40, IMMP2L, IMPG1, ING5, INIP, INPP4B, INTS2, INTS6, INTU, IP6K2, IPO11, IPO7, IQCM, IQGAP2, IQSEC1, IRAG1, IRS1, ITGA6, ITGA9, ITGB5, ITGB8, ITGBL1, ITPK1, ITPR2, ITPRID1, ITSN2, JAK1, JAK2, JAZF1, JHY, JPH1, KALRN, KANSL1, KAT6B, KAT7, KATNBL1, KCNAB1, KCNB2, KCND2, KCND3, KCNG3, KCNG4, KCNH1, KCNH5, KCNH7, KCNH8, KCNIP4, KCNJ3, KCNJ6, KCNK10, KCNK2, KCNMB2, KCNMB4, KCNN2, KCNQ2, KCNQ3, KCNS3, KCNT2, KCTD16, KDM4C, KGD4, KHDRBS2, KHDRBS3, KIAA0513, KIAA1217, KIAA1328, KIAA1549, KIAA1549L, KIAA1671, KIAA1958, KIF13A, KIF13B, KIF16B, KIF21A, KIF24, KIF6, KIFAP3, KIFBP, KITLG, KLB, KLF12, KLF5, KLF7, KLHL2, KLHL24, KLHL27, KLHL3, KLHL5, KMT2E, KRT86, KSR2, KYNU, LAMA2, LARGE1, LARP1B, LATS2, LCLAT1, LDAH, LDB2, LDLRAD3, LDLRAD4, LEF1, LEPR, LGR4, LHFPL2, LHFPL3, LHFPL4, LIMD1, LIN28B, LIN7A, LINC02210-CRHR1, LINGO2, LIPH, LMBR1, LMNTD1, LMTK1, LONP2, LOXHD1, LPP, LRAT, LRBA, LRCH1, LRCOL1, LRIG2, LRIG3, LRIT2, LRMDA, LRP1B, LRP2, LRP5, LRRC23, LRRC3B, LRRC41, LRRC49, LRRC4C, LRRC7, LRRIQ1, LRRIQ3, LRRK1, LRRTM4, LSAMP, LSG1, LSM14A, LUZP2, LYPLA1, LYPLAL1, MACC1, MACF1, MACROD2, MACROH2A1, MAEA, MAGI2, MAGI3, MALRD1, MAML2, MAML3, MAN1A1, MAN2A1, MAP1B, MAP2, MAP3K3, MAP3K9, MAP4K3, MAP7D2, MAPK14, MAPK6, MARCHF1, MARCHF11, MARCHF2, MARCHF8, MASP1, MAST2, MAU2, MBD2, MBNL1, MBP, MBTPS2, MCC, MCHR2, MCPH1, MCTP2, MDGA2, MDN1, MECOM, MECP2, MED13, MED15, MED27, MEGF11, MEI1, MEI4, MEIOB, MEPE, MERTK, METAP1, METAP1D, METTL21A, METTL24, METTL25B, MGAM, MGAT4C, MGAT5, MGST1, MIA2, MICOS10, MICU1, MIDEAS, MIOS, MIPOL1, MKLN1, MKRN2, MLH3, MLLT10, MLLT3, MMP26, MMS22L, MNAT1, MNS1, MOCOS, MON1B, MON2, MORC3, MORF4L1, MOSPD1, MOSPD2, MPHOSPH9, MPPED1, MPZL1, MRLN, MRPL1, MRPL22, MRPL48, MRPS22, MRPS35, MS4A13, MSANTD3-TMEFF1, MSH2, MSH3, MSH4, MSR1, MSRA, MTA3, MTARC2, MTCH2, MTMR12, MTMR14, MTMR6, MTMR7, MTMR8, MTMR9, MTOR, MTPAP, MTRR, MTUS2, MUSK, MXI1, MYBL2, MYH15, MYH9, MYLK, MYO10, MYO16, MYO18B, MYO1D, MYO3A, MYO3B, MYO5A, MYO9A, MYOM1, MYOZ2, MYRIP, MYT1L, NAA16, NAA50, NAALAD2, NAALADL2, NAE1, NAF1, NALCN, NALF1, NAV2, NAV3, NBAS, NBEA, NBPF8, NCALD, NCEH1, NCK1, NCK2, NCKAP5, NCOA1, NCOA3, NCOA7, NDST3, NDST4, NDUFA10, NDUFA5, NDUFAF2, NDUFAF6, NDUFB4, NDUFS6, NDUFV3, NEB, NEBL, NECAB1, NECTIN3, NEDD4, NEGR1, NEK4, NEK7, NELL1, NELL2, NETO1, NFRKB, NGEF, NIPAL3, NIPSNAP1, NKAIN2, NKAIN3, NLGN1, NLGN4X, NLRP1, NNT, NOL4, NOS1AP, NOVA1, NOX4, NPAS3, NPEPPS, NPFFR2, NPHP4, NPIPB2, NPR3, NR1H2, NR2C2, NRCAM, NRF1, NRG1, NRG2, NRG3, NRXN1, NRXN3, NSDHL, NSF, NSMCE2, NSRP1, NSUN6, NTM, NTRK2, NUBPL, NUDT13, NUF2, NUFIP1, NUMB, NUP133, NUP153, NUP160, NUP210L, NUP50, NUP62CL, NWD2, NXN, NXPH1, NYAP2, OCA2, OLA1, OPA1, OPCML, OPN3, OPN5, OR10G3, OR3A2, OR4K14, OR4N2, OR6C6, OR6N1, ORC5, OSBPL10, OSBPL1A, OSBPL6, OSBPL8, OSBPL9, OSTF1, OTUD3, OTULIN, OXR1, P2RX1, P4HA3, PACRG, PACS1, PADI2, PAIP1, PAK5, PALB2, PALLD, PALM2AKAP2, PAQR5, PARD3, PARD3B, PARP14, PATJ, PAXBP1, PBRM1, PBX1, PBX3, PCCA, PCDH10, PCDH11X, PCDH15, PCDH17, PCDH7, PCDH9, PCGF5, PCGF6, PCLO, PCNX1, PCNX2, PCSK2, PCSK5, PDCD10, PDE10A, PDE11A, PDE1A, PDE1C, PDE2A, PDE4B, PDE4D, PDE8A, PDE9A, PDGFD, PDIA5, PDIK1L, PDLIM5, PDZRN4, PEAK1, PEBP4, PELI1, PELI2, PER3, PEX3, PGCKA1, PGR, PGRMC2, PHACTR1, PHACTR2, PHACTR4, PHAX, PHF14, PHF2, PHF20, PHIP, PHKA2, PHLPP1, PHTF2, PHYHIPL, PIAS2, PIEZO2, PIGK, PIGL, PIGN, PIGU, PIGX, PIK3AP1, PIK3C2G, PIK3C3, PIP4K2A, PIR, PITPNB, PITPNC1, PITPNM2, PJA2, PKD1L1, PKD1L2, PKHD1, PKIB, PKN2, PKNOX1, PLAAT2, PLAC1, PLAUR, PLCB1, PLCB4, PLCH1, PLCL1, PLEKHA6, PLEKHA7, PLEKHG1, PLEKHG4B, PLEKHM3, PLGRKT, PLPP1, PLPP3, PLPPR4, PLXDC2, PLXNA4, PMM2, PNPLA3, PNPLA6, POLA1, POLR1A, PON3, PPARA, PPARG, PPARGC1A, PPFIA1, PPFIA2, PPFIBP2, PPM1A, PPM1L, PPP1R12A, PPP1R1C, PPP1R3A, PPP1R7, PPP1R9A, PPP2CB, PPP2R1B, PPP2R2A, PPP2R2B, PPP2R3B, PPP3CA, PRAG1, PRDM5, PRELID2, PREX1, PREX2, PRICKLE2, PRKCA, PRKCB, PRKCE, PRKCG, PRKCI, PRKG1, PRKN, PRPH2, PRPSAP1, PRR5L, PRRC2B, PRRX1, PSD3, PSMD14, PSTK, PTCD2, PTEN, PTER, PTH2R, PTK2, PTN, PTPN13, PTPN14, PTPN23, PTPN6, PTPRD, PTPRG, PTPRK, PTPRN2, PTPRR, PTPRT, PUDP, PUS7, PUS7L, PXDNL, RAB11FIP3, RAB11FIP4, RAB11FIP5, RAB1A, RAB27A, RAB2A, RAB3B, RAB6A, RABEP2, RABGAP1L, RABL3, RAD51B, RAD52, RAF1, RAG1, RAI14, RALGAPA1, RALGAPA2, RALGPS2, RALYL, RAP1A, RAPGEF1, RAPGEF4, RAPGEFL1, RARB, RASA1, RASA2, RASA3, RASAL2, RASGEF1B, RASSF6, RBBP8, RBFOX1, RBFOX2, RBM44, RBM6, RC3H2, RCAN2, RCL1, RECQL, REDIC1, REEP3, REL, RELB, RELN, REPS1, REPS2, RERE, RERGL, RGS17, RGS5, RGS7, RGSL1, RHEB, RHEX, RHOBTB1, RIC1, RICTOR, RIMBP2, RIMS1, RIMS2, RIPOR3, RIT2, RMP64, RNF111, RNF130, RNF150, RNF180, RNF185, RNF214, RNF220, RNF6, ROBO1, ROBO2, ROCK1, ROCK2, ROR2, RORA, RORB, RPGRIP1L, RPH3A, RPH3AL, RPN1, RPS6KA2, RPS6KC1, RPSA2, RRM1, RSPO2, RSRC1, RTF1, RUFY1, RUNDC3B, RUNX1, RUSC2, RWDD1, RXFP1, RYK, RYR2, RYR3, SACK1B, SACK1F, SACS, SAMD3, SAR1B, SASH1, SASS6, SATL1, SBSPON, SCAMP1, SCAMP2, SCAPER, SCARB1, SCCPDH, SCFD1, SCFD2, SCN2A, SCN5A, SCN7A, SCN8A, SCP2, SCUBE2, SDK1, SDK2, SEC14L5, SEC23A, SEL1L3, SEM1, SEMA3A, SEMA3C, SEMA3D, SEMA3E, SEMA5A, SEMA6D, SENP5, SENP7, SEPTIN14, SEPTIN7, SETD2, SETDB2, SF3A3, SGCD, SGCZ, SGMS1, SGPL1, SGPP1, SH2D4B, SH3BGRL2, SH3GL3, SHANK2, SHC3, SHC4, SHE, SHISA5, SHKBP1, SIGLEC6, SIK2, SIK3, SIL1, SIPA1L2, SIPA1L3, SKAP1, SKAP2, SKIC3, SLC10A7, SLC12A6, SLC12A8, SLC16A7, SLC16A9, SLC19A2, SLC1A2, SLC22A15, SLC22A9, SLC24A2, SLC25A18, SLC25A21, SLC25A46, SLC26A3, SLC26A7, SLC27A6, SLC2A13, SLC2A9, SLC30A9, SLC35F1, SLC35F3, SLC35F4, SLC39A11, SLC39A8, SLC44A3, SLC44A5, SLC4A4, SLC4A8, SLC5A10, SLC5A11, SLC7A13, SLC8A1, SLC9A9, SLC9B1, SLCO1A2, SLCO3A1, SLF1, SLFN11, SLIT2, SLIT3, SMAD3, SMARCA2, SMARCC1, SMIM12, SMIM31, SMOC2, SMU1, SMYD3, SNRNP70, SNRPA1, SNTB1, SNTG1, SNTG2, SNX1, SNX10, SNX27, SNX4, SOAT1, SOBP, SORBS2, SORCS1, SORCS2, SORCS3, SOS1, SOX5, SOX6, SP140, SPAG16, SPAG9, SPART, SPAST, SPATA17, SPATA6, SPATA7, SPECC1, SPI1, SPINK8, SPIRE1, SPIRE2, SPOCK1, SPOCK3, SPON1, SPOPL, SPRED2, SPTBN1, SPTLC2, SQLE, SRCIN1, SREK1IP1, SRP54, SRP68, SRPK2, SRSF5, SS18, SS18L1, SSBP2, ST18, ST6GAL1, ST6GALNAC3, ST6GALNAC5, ST8SIA4, ST8SIA5, STAB2, STAC, STAG1, STAG2, STAM, STAP2, STAT2, STAT4, STAT6, STEAP1B, STIL, STK32A, STK32B, STK32C, STK33, STK4, STON2, STOX2, STPG2, STRN3, STXBP4, SUCLA2, SUCLG2, SUMF1, SUPT3H, SUSD1, SV2C, SVEP1, SVIL, SVOPL, SWAP70, SYNE1, SYNE2, SYNPO2, SYNPR, SYNRG, SYT1, SYT16, SYT9, SYTL3, TAF2, TAFA1, TAFA2, TAFA4, TANC1, TANGO6, TATDN1, TATDN3, TAX1BP1, TBC1D1, TBC1D22A, TBC1D32, TBC1D5, TBC1D9, TBCK, TBL1XR1, TC2N, TCEAL3, TCF12, TCF7L1, TDP1, TDRD5, TEAD1, TECRL, TENM1, TENM2, TENM3, TENM4, TENT5A, TERF2, TES, TET1, TEX11, TFDP2, TFEC, TFRC, TGFB2, TGFBR3, TGFBRAP1, TGM6, THADA, THRB, THSD7A, THSD7B, TIAM1, TIAM2, TINCR, TIPIN, TK1, TLE4, TLL2, TLN2, TLR1, TLR5, TMC1, TMC2, TMC7, TMEFF2, TMEM108, TMEM117, TMEM131, TMEM132B, TMEM132C, TMEM132D, TMEM135, TMEM167A, TMEM178A, TMEM178B, TMEM192, TMEM212, TMEM213, TMEM41B, TMEM45B, TMEM51, TMEM63B, TMEM68, TMEM87A, TMEM94, TMPRSS9, TMTC1, TMTC2, TMTC3, TMX1, TNFAIP8, TNFRSF10D, TNIK, TNKS, TNS3, TOM1, TOMM7, TOMM70, TOP2B, TOPAZ1, TOX, TOX2, TPD52, TPK1, TPRG1, TPRX1, TPST2, TRAPPC12, TRAPPC9, TRDN, TRHDE, TRHR, TRIM24, TRIM25, TRIM37, TRIM5, TRIM50, TRIM54, TRMT11, TRNAU1AP, TRNT1, TRPC1, TRPC5, TRPM3, TRPM4, TRPM8, TRPS1, TSC2, TSC22D1, TSHZ2, TSLIG3B, TSNAXIP1, TSPAN11, TSPAN5, TSPAN8, TSPAN9, TSPEAR, TTBK2, TTC13, TTC17, TTC5, TTC6, TTC7B, TTLL4, TTLL5, TTLL7, TUBE1, TULP3, TULP4, TUSC3, TWSG1, TXNRD2, TYW1, UBAP1, UBE2E2, UBE2E3, UBE2N, UBE3D, UBN2, UBR3, UBR4, UBTD1, UCN3, UEVLD, UGGT2, UGT8, ULK4, UNC13A, UNC13C, UNC5B, UNC5C, UNC5D, UNC79, UPF2, UPP2, UQCC1, URB1, URI1, USH2A, USO1, USP12, USP25, USP29, USP37, USP38, USP4, USP47, USP6NL, UST, UTP4, UTS2B, VASH2, VAT1L, VAV3, VDR, VGLL4, VIT, VNN1, VPS13A, VPS13C, VPS13D, VPS35, VPS35L, VPS41, VPS50, VSTM4, VSX2, VWA3B, VWF, WAPL, WBP11, WDFY2, WDPCP, WDR11, WDR17, WDR3, WDR35, WDR41, WDR7, WDR70, WDR72, WDR89, WFS1, WLS, WNK1, WNT5B, WRNIP1, WT1, WWC1, WWOX, XDH, XIRP2, XKR4, XPC, XPR1, XRCC4, XRCC6, XRN1, XYLB, YAF2, YEATS2, YIPF6, YME1L1, YTHDC2, YWHAB, ZBED8L, ZBTB20, ZBTB7C, ZC3H4, ZC3H7B, ZC3HAV1, ZDHHC11B, ZDHHC14, ZDHHC17, ZFHX3, ZFHX4, ZFP64, ZFPM1, ZFPM2, ZFYVE9, ZG16B, ZGRF1, ZHX2, ZIC1, ZKSCAN8, ZMAT4, ZMYM4, ZMYM5, ZNF200, ZNF236, ZNF254, ZNF277, ZNF28, ZNF3, ZNF320, ZNF331, ZNF333, ZNF346, ZNF385B, ZNF385D, ZNF407, ZNF471, ZNF500, ZNF536, ZNF565, ZNF566, ZNF577, ZNF586, ZNF621, ZNF624, ZNF638, ZNF644, ZNF66, ZNF667, ZNF704, ZNF710, ZNF714, ZNF718, ZNF778, ZNF804A, ZNF804B, ZNF81, ZNF827, ZNF831, ZNF90, ZNG1B, ZP3, ZSCAN1, ZSWIM3, ZSWIM5, ZSWIM7, ZYG11B, ZZEF1
